Paper: PMC12523931
Gene lists read by software from the paper's tables and supplementary files (Rummagene). Names were converted to human gene symbols, whatever the organism studied; row order is not kept.

Column: cells-14-01512.nxml-Table_1-Gene
Genes (5): COL1A1, GAPDH, MMP2, TGFB2, TIMP2
